Paper: PMC7876319
Source: Rummagene, which extracts columns of genes from supplementary tables. Genes are given as human symbols even where the study used another organism, and not in the table's order.

Column: Table_1.xlsx-qPCR-Supplementary_Table_1A_List_of_primers_used_for_RT-qPCR
Caption: × HOT FIREPol EvaGreen qPCR Mix Plus (Solis BioDyne), 125 nM of each primer (**Supplementary Table 1A**)  Click here for additional data file
Genes (12): GALC, DCX, POU5F1, S100B, GFAP, TUBB3, SOX2, NES, ATP5F1B, GAPDH, OLIG1, MAP2

Column: Table_1.xlsx-WB_antibodies-Unnamed_2
Caption: × HOT FIREPol EvaGreen qPCR Mix Plus (Solis BioDyne), 125 nM of each primer (**Supplementary Table 1A**)  Click here for additional data file
Genes (15): PCNA, NRP1, MKI67, GFAP, ATP5F1A, CASP3, SOX2, VEGFA, TUBB3, GAPDH, S100B, SNAP25, CTNNB1, NES, HIF1A

Column: Table_1.xlsx-Differentially_expressed_protei-Unnamed_2
Caption: × HOT FIREPol EvaGreen qPCR Mix Plus (Solis BioDyne), 125 nM of each primer (**Supplementary Table 1A**)  Click here for additional data file
Genes (1904): DDX42, QARS1, EIF1, SEC16A, GGH, P4HA1, CDS2, PPIE, ARL8B, LMF2, WIZ, RRM2, CACYBP, AFG2B, DR1, IRGQ, PSIP1, PIGS, NLN, DPY30, TOM1L2, EIF4H, STUB1, CD59, FXR1, WDFY1, TSNAX, GATD3, NEGR1, WASHC4, CUL3, IWS1, MRC2, KIF5B, ATP6V0A1, SNRPD2, UBE2I, SSR1, METTL14, POLD1, EIF3E, TRIR, UBA5, WDR33, GRSF1, COL3A1, GLDC, CNTFR, ACOT7, PPAT, SLIT1, LANCL2, ARL3, PRXL2A, RCOR2, ZFPL1, FKBP7, NECTIN2, PPA2, LRRC47, H1-5, TMED1, EXOC4, NPM3, HS2ST1, DNM1L, IARS1, GDI2, SORBS2, RBM4, RABL6, CAPZA2, ACAD9, GSK3B, EIF4A2, AGO1, RALY, L1CAM, DPYSL3, ACADM, TPD52L2, MRPL4, RSF1, WDHD1, CHMP1B, RAB3C, PFN2, GOT1, NUCLEOLIN, CRISPLD1, MTMR1, XRCC5, PPM1G, PGM2L1, ETHE1, ENO3, VPS37B, HIP1R, XPNPEP1, DNMT1, CCN2, LRRC59, DPH5, PSMB2, CA14, HARS2, CCT7, HDAC6, HIBCH, GTF2I, NUFIP2, NUP85, CKB, KYAT3, PNPT1, ERBIN, NMT1, AIDA, GSS, CDKN2AIP, AARS1, GNG10, THRAP3, TOMM34, PPID, PTN, CYC1, EHMT1, JPT2, PEA15, SRSF10, GLO1, H1-2, DHX9, PHLDB2, SEC23IP, ACBD7, SCARB2, SP1, ARHGAP35, TXLNA, NUMA1, RAB5C, SCP2, RCC1, SOX1, CHP1, ADD2, HM13, PAFAH1B1, CPSF2, SESTD1, SNAPIN, SUCLA2, RRP12, HDGFL2, CCT5, GTF2F1, RAB5A, CRYZL1, MYCBP, STAT1, PDHB, CAND1, TPX2, UQCRH, THOC5, MRPL47, COPA, SF3B5, SNX4, SNAP23, DYNC1I2, HNRNPA3, NDUFA8, SUB1, SFXN3, RHOC, HNRNPF, SYF2, LUC7L2, GUK1, GALNT1, SF3B2, MTHFD1, HSDL1, NT5C, RPL36, MAK16, CWC22, GARS1, TSLIG2, PYGB, GPN1, RPL28, CDC42, DNAJB1, UMPS, TERF2, HMGB2, EIF1B, TMEM35A, CHAMP1, KDM1A, ETFB, RDH11, ZNF638, DCX, NHLRC2, YTHDF2, CAP1, PSMD13, CMPK1, SHMT2, OS9, EIF4E, SMAP1, MCM5, CASP3, ZMPSTE24, SUPT5H, MARS1, TPT1, PDE6D, RBM25, CTNNB1, ATP5MG, GYS1, IMPDH2, HMGCL, PTX3, CTPS1, HP, H1-0, ZNF22, ARPC1A, OGA, SCAF4, PPP2R1A, IGSF3, PPP1R7, EEF1A2, ATP6V1B2, NRP1, PEX19, DVL2, CA2, SCYL1, TMED2, PFKM, FAHD1, GNS, PTCD3, INCENP, PDLIM5, STRBP, ALDH16A1, MCM4, MYL6, NUP98, AAAS, CGGBP1, SLTM, WDR47, ARL6IP4, RIDA, IDE, DAG1, CDCA8, NPTN, DARS2, PPP2R5E, EIF2AK2, FNBP1L, SRRM2, MTX2, ILKAP, TM9SF4, EXOC1, EPM2AIP1, FUBP3, GATAD2A, GLRX, RASA1, MTA1, INA, MEST, UBA6, LRP1, NDUFA9, REEP5, CTR9, CPNE2, STT3A, SSR4, PSMB7, A2M, NDUFB10, PYGL, RPL29, ACTR1B, RND3, RPS16, QPRT, ATXN10, RABGAP1, VAT1, KHDRBS1, RRM1, PEBP1, DERA, MPHOSPH10, DPYSL5, TNPO1, BKGD, CCT2, SH3GL1, RFC1, SEL1L, ZNF326, TBC1D24, TRAPPC3, HACD3, RPL7, CD200, PREX1, GPX8, SKIC8, FERMT2, LAMP2, SAFB, ISYNA1, ACTN1, ELAVL3, DNAJC9, EIF3D, PSMC5, SDK1, EDC3, UGP2, PXMP2, CENPF, AKAP8L, FNBP1, ARL6IP1, SOD1, CEMIP2, MSH6, ABHD10, CHLSN, ACBD3, RAB3A, EIF3J, NUP37, ITGB8, MCM6, ZC3H4, TMEM201, BCAT1, ATP6V1E1, SLC25A3, YTHDF3, APOA2, MFAP1, MRPL15, THUMPD1, DCTN5, COX7C, ZKSCAN8, SUN2, SAR1A, TBL1XR1, TMEM126A, ABRACL, CUL1, SEPTIN3, SEPTIN5, RPL21, SF3A1, PHF14, FLNB, HNRNPA1, CRNKL1, KHSRP, EXOC3, CAD, SRRM1, CRACD, RPS3A, ERP44, ACLY, COX5A, RACK1, FBXL20, AKR1B1, TOM1, RFC4, WDR37, DEK, TAGLN3, USP14, SLC39A10, GLOD4, SUPT16H, ACOT13, SLC3A2, HSP90AA1, UBLCP1, PACS1, GLYR1, DDAH1, YKT6, RPL13A, GCN1, CD81, DPYSL2, ADH5, UGGT1, KNOP1, SMARCD1, TYMS, SCAF11, UCHL1, SLC12A2, SF1, ARHGEF7, RPL23, HELLS, EIF2B5, SCD, RANBP6, CRK, VAC14, CCDC50, RTN3, SDK2, FDPS, HCFC1, AASS, HIBADH, RBM15B, CSE1L, NUP214, PLAA, FSCN1, EPN1, TBL2, SAE1, AS3MT, DAZAP1, BCAS2, TOP2A, LDLR, MIX23, MKI67, SDHB, KIDINS220, BPTF, AP2S1, LARS1, HINT1, MCU, LSM12, ASPH, AP3D1, TTYH3, MARCKSL1, RPS24, EIF3M, PI15, PPP4R1, CCDC124, RAB3GAP1, MDH2, STX7, NDUFS5, MON2, IVD, AHCTF1, RECQL, LEMD2, IGF2BP1, TNPO2, NELFB, SMARCD3, RBM3, CIAO1, PPIB, LONP2, MED4, NCS1, NUP50, PRKRA, BAZ1B, JUP, ADGRL3, MRPS22, ITSN1, MAN2B1, SPATS2L, HDHD2, SEC23B, PRAF2, YBX1, SMC1A, BLMH, RPL17, BZW1, PTRHD1, USP5, CTNND2, CRYZ, RPS27A, LSM3, ADNP, PDCD5, BANF1, PRKAG1, MPDZ, KLC1, RPS5, BDH2, FKBP4, NARS1, RILPL1, MFN2, SLC4A1AP, KDM3B, PHF6, CRB2, NUP54, EPB41L5, CS, HGS, JPT1, DDX3X, YWHAB, RAB14, CTDSPL2, PDS5B, RBM26, NAGA, TIA1, TOLLIP, CKAP2, PTPN11, GPS1, MACROH2A1, ARID2, RIF1, SMARCA4, DDX6, PFDN4, OSBP, GAP43, CDC5L, ZNF207, HMGB1, IGFBPL1, TUBB2B, ARL1, LPL, XPO5, CPT2, RPL18A, DDX1, IDH1, CKAP5, FTO, RPS10, PSMD14, CRIP2, THYN1, PRPF4, RPRD1B, THOC2, FADS2, GSTO1, MRPL49, RAB2A, MAT2A, MYO6, ELAVL2, GNB1, LNPK, SF3A2, DYNC1H1, SUCLG1, PTPN23, ADO, GPHN, ATP5ME, CCT4, MAPRE2, SYT1, NUBP2, CADM4, SLC7A5, PRPF38B, DERL1, MAT2B, PLEC, MBD1, TMED4, METAP2, BLVRA, UBR4, STIM1, KPNA4, SGTB, ZC3H14, CACNA2D1, CSK, RPS2, NUP205, CSRP2, EIF2B1, CTNNA1, BUB3, PUM3, SACM1L, RPA1, TARS1, MID1, CTPS2, GSR, POR, PPME1, NAA15, EFL1, BCAP31, SMC2, CSTF2, MAPK14, PREPL, PKN1, LDB1, RAB5B, NANS, CARHSP1, TWF1, LEMD3, EPB41L1, ACTR3, DCC, SLC25A20, HOMER3, PRDX1, YWHAQ, RPL31, DCTN4, SEC61A1, SLIT2, ENO2, WARS1, CSNK2A2, DCUN1D1, PRCP, RPL35A, PGP, SNRNP27, VPS45, CRAT, ERAP1, MTA2, CLGN, PRPSAP1, POLB, VAPA, PTBP1, VRK1, PGM1, HACL2, RAVER1, TOMM6, RPL30, PGAM1, ETFA, COPG2, ARL6IP6, SRSF1, PPIL1, SFT2D3, BTF3L4, RANBP3, GIGYF2, DAAM1, HSD17B10, PSMC2, STT3B, NHERF1, ATP6V1A, CYB5B, MRPL50, NDRG3, TMSB4X, SAR1B, MAP1A, SEC31A, ASNS, ANK2, AP2B1, DNAJC7, ABLIM1, ALYREF, DYNC1LI1, SRPK1, ALDH9A1, MAP2K6, RNF2, IGFBP2, LAMP1, ECHS1, KLC4, DPM1, RPS15A, PDHA1, AK2, PPP2R5D, NAMPT, RNMT, PPA1, VGF, SPECC1L, TOR1AIP1, UTRN, SLC2A1, ADSL, DYNLT1, GORASP2, LSAMP, AHSA1, OARD1, LRP2, MRPS34, PLCG1, CBX1, VPS25, RAB18, MCMBP, RBMX, CBX3, IQGAP1, LAMTOR5, HSPE1, LSM6, MAPK3, RTRAF, DRG1, UBE2G1, ROCK2, STK39, SEPTIN2, RMDN3, PSME3, SLK, HTRA1, CHD7, SDSL, TRIM25, MYO5A, TMX1, LANCL1, NUDCD2, PTMA, ZNF512, DCAF7, CDC42EP4, CMAS, PSAP, RAB8B, ATIC, LIN28B, LONP1, RPL14, GNB2, TFAM, TRIM24, NIT1, GDPD1, FAM114A2, DYNC1LI2, PSMD11, MAP4K4, SPCS1, SPAG9, DCTN3, RPL15, UFD1, GPC6, EIF4A1, GFPT1, LZTFL1, PODXL, RBBP4, PTBP2, KIF5A, SRSF2, HEXB, SPTBN1, VASP, LAMTOR1, XPO1, PDCL, PALM, TAB1, ARF6, DDX23, HNRNPDL, POLR2E, TOR1A, CFDP1, ZEB2, TRIP12, SELENOF, PLBD2, PAIP1, PDE1A, SUGP2, TRA2A, RPL7L1, PDS5A, SLC25A12, PTPN1, SUMO1, MRPS30, NUDT5, EI24, RRBP1, BACC1, TPPP, RAB35, VPS4A, NENF, SLC25A4, PDCD11, EXOSC7, AKR1A1, COPS4, SPARC, IRF2BPL, LGALS1, NAF1, SOX3, ATP1B1, ATP6V1H, NIFK, GLUL, TIMM13, NUDT21, PLXNB1, ERP29, IDI1, SEC11A, ANP32A, NUP107, MAP2K4, SORT1, PUDP, SYMPK, RHOT1, NCBP3, USP39, ZMYND8, TRIM2, DCTN1, PCYOX1, RNGTT, ATP5PO, SNRPA1, CSDE1, NUSAP1, HSPB1, BRD7, NAT10, GRHPR, UTP14A, PRPF6, PLCB3, ATXN2L, DHRS7, NAP1L1, LYPLA2, EPHA2, ZNF462, TIGAR, PRMT1, CPOX, FABP7, PHF10, NUP153, HIGD1A, RB1, RPRD1A, MTHFD1L, VPS26B, VCP, ATRX, CAPZB, MRPS27, FGFBP3, DBT, BNIP1, SNRPC, GATD1, EMC1, ACO1, RPS23, HS1BP3, HEBP2, CLNS1A, SCRN1, TPI1, KCMF1, HK1, SPAST, CAPN1, NPEPPS, DHFR, MXRA7, XRN2, APEH, NOL7, RPA3, MYH9, ATOX1, PCBP2, MRPL28, TBL3, MTAP, RAB7A, COL11A1, PRPF40A, COL2A1, GDI1, DCTN2, SCAMP1, DNAJC19, IQGAP2, ALDH3A2, PKM, AKAP8, WDR77, ECI2, CHMP1A, DIDO1, SMARCA1, SF3A3, CNN2, SORD, KPNA6, MLEC, STK24, TPPP3, EEF1G, CD2BP2, APP, HEATR1, DLD, MECP2, FIP1L1, RBM22, TIMM8A, XAB2, YAP1, MRPS31, AGRN, SLIRP, TMX4, WDR18, PIP4K2C, DDX27, ARMCX3, RPL35, CPE, CLIC4, PHYHIPL, RFC2, GTPBP1, HAX1, FOXK2, CTNNBL1, KPNA1, RPL8, SYAP1, GMPPB, RPL4, FSD1, HSD17B4, POLR2B, BRK1, PGK1, EXOSC9, ALDH7A1, CHCHD3, DDB1, ARHGDIA, HAT1, PCID2, TSN, STRIP1, AFG2A, MRPL12, ACTR10, EPHX2, RACGAP1, MRPL13, GTPBP4, CBX5, EEF2, MBD3, CHD4, TIMM50, FIS1, TXN2, CDC42BPB, RPS7, ALDH2, DNTTIP2, CNPY4, ESD, DCTN6, MRPS23, KIF22, TCEA1, RAB6B, PAFAH1B3, AP3B1, HBB, BYSL, H2AC21, SMARCC1, CDK1, NDUFV1, PPP4C, GGPS1, HMGA2, DCLK1, PPIG, ADK, PRPSAP2, ATP5MK, ACTR2, ANP32B, LMAN2, AP2A1, MAP2, EXOSC4, KPNB1, YME1L1, SPAG7, ARID1A, TMPO, NUCKS1, PITPNA, TRIM28, RPA2, FHL1, MACROD1, DSTN, CORO2B, NRBP1, ACOX1, CISD2, CPNE3, WDR5, RPL10, LDAH, NELL2, LRRC40, RPL24, RPL27, PSMD3, ZC2HC1A, CELSR2, SUCLG2, DUT, ARF4, ARL6IP5, STX12, TIMM8B, HSP90AB1, RUFY3, OCIAD1, VPS4B, PBX1, PGM3, TPR, PPP1R14B, SAFB2, EXOC8, DNMT3A, RTCA, COPG1, PLD3, PEPD, H1-10, YARS1, TECR, JAM3, LMNB2, UBAP2L, COPS6, ATP2A2, SRSF5, CALD1, PIN1, SLC1A5, KIF1A, NUP210, ATP5F1C, PLXNA1, BCL2L1, CHID1, KPNA2, STX1B, RAI14, SARNP, NCAPD2, KRAS, KIF4A, IST1, RBM28, CSTB, EFNB2, PGD, UROD, SMCHD1, PARK7, ZFR, ENOPH1, UAP1, LCLAT1, PLPP6, VAT1L, LIG1, NCAM1, PRPF3, LRPAP1, TSG101, ACTL6A, SMARCA5, DPF2, PYM1, SALL2, MPDU1, EBNA1BP2, TUBB2A, CNBP, LSM7, TCERG1, LIMCH1, PRRC2C, IK, GPC2, PQBP1, PHAX, CRMP1, CPSF7, DAD1, SRP54, ADGRG1, CHAF1B, TAGLN, NDUFA2, PIGT, ATAD2, BIN1, EXOSC8, RAB31, LSM8, EIF3G, RPS15, CCT3, MCM3, CSTF2T, SGTA, PSMC6, EXOC5, CETN2, KIF21A, GALK1, EXD2, DCD, PPM1A, SEPTIN7, SEMA5B, HMGB3, CIAPIN1, SRGAP3, FASN, NCAPG, PLOD1, NUP35, PFDN5, RPLP1, NDUFS6, ABCD3, ANXA1, AMPD2, AK1, DNAJB2, NEDD4L, CXADR, KIFBP, ACAA1, AHNAK, GPC1, ACYP1, PLRG1, NSDHL, MICOS13, MAP1B, WLS, PPP1R12A, PPM1F, CRABP1, ARFGAP2, YWHAG, PHGDH, AGL, CAT, BCCIP, SBDS, ITPA, TUBB3, FADS1, NCAPH, CNOT12, ARHGAP1, EMC2, QDPR, ACP1, MYO18A, C1QBP, TMX3, ZNF787, CCDC85C, RRP1B, PRDX6, GNAI1, ATL1, ARPC2, GSKIP, NRCAM, UBA2, DPM3, PPM1B, EIF4G2, RP2, DYNLRB1, HSDL2, AASDHPPT, NPC2, CLASP1, G3BP1, OSBPL8, LIG3, HUWE1, ITGAV, HBS1L, CDK5, NUP88, PCM1, MTR, PSMB5, PHPT1, ASAH1, UNK, PAICS, GRWD1, TEX10, USP7, PAK1, DHX38, HDHD5, ATP2B1, AP1G1, DICER1, PIN4, TSR1, CCAR2, LGALS3BP, PBRM1, SH3GLB2, PLPP3, RPL32, COIL, GNAQ, MAGED2, TMED10, DDX39A, ANP32E, IKBIP, RPS4X, UBE2N, MSI1, RNF40, NADK2, PARP1, EXOSC6, TCOF1, NASP, SPTBN2, BLVRB, WDR3, POLDIP3, HNRNPLL, TF, CCS, APOC3, PFAS, ARF5, CYFIP2, PRKDC, NDUFA12, GANAB, LMAN1, HP1BP3, CYB5R3, DIS3, GLG1, TOP1, TPP1, LMNA, PPIL3, SRSF9, UBL5, NR2F1, RBBP7, STXBP1, SACS, RPS29, NSD2, PCBP4, DNAJC10, GPM6A, SEC63, GET3, RBM15, DYNLL2, ASH2L, MOGS, NNT, WASF3, RRS1, DNAJA2, PSAT1, RAB21, NAA40, MAPRE3, NTRK2, MAPK1, SF3B6, ANXA6, RPL19, PSMD12, SCAF1, G6PD, CBX2, NCKAP1, PIGU, CTNND1, CAPRIN1, APRT, COPS7B, STK4, DCXR, RHOB, CLTC, RAD50, SLC1A4, ATP2B4, AGPS, GOLGB1, MRPL41, PFKP, HIP1, TMED5, SRGAP1, SELENOH, XRCC1, PTPA, NFYB, CAMK2G, GAPDH, CCT8, PMVK, FARP1, TM9SF3, TRMT10C, FXR2, SOX2, MSH2, NHP2, RAD21, HNRNPH2, SH3BP4, CALR, MCM2, ILK, PHB1, RTF2, PLCD1, LIN28A, GSDME, NDUFB1, RTN4, SUMO2, NEFM, NOP58, SREK1, PDIA5, GNAO1, PFKL, DNAJC17, RPL18, STXBP3, HADHB, OTUB1, PDCD6IP, GNPAT, ZC3H18, RTCB, KAT7, ARGLU1, TMA16, NAE1, SNRPD1, CNP, PRDX5, PPT1, PGLS, RTF1, PDXK, EDF1, EIF3L, SIN3A, PREB, UGDH, CCT6A, ZNF219, ATP1A3, PSMD1, RBM42, TXN, ADD3, CHAF1A, LRRC4B, HAUS6, NAPA, ZW10, MTFR1L, SAMM50, SON, ME2, SOX21, GTF3C3, SRP9, NIPBL, LDHB, MAZ, RBM17, ALDH4A1, UBA1, TRIM33, SH3GLB1, TMEM43, DRAP1, GTF2B, GNAI2, UTP15, COPS5, ACTG1, TSR2, SF3B4, ACADSB, PPP3CB, VIRMA, GAPVD1, TKT, LARP4, HSD17B12, ING5, SPCS2, HECTD1, IDH3A, COLGALT1, METTL3, EIF4B, CTNNA2, PPP1CB, TBC1D15, PAPSS1, PSMD8, THOC7, MSN, WTAP, LAMC1, DLGAP4, HARS1, ATP5MF, CENPV, GINS3, YARS2, MAP2K2, GNB4, ACBD5, BASP1, KHDRBS2, ENAH, CMBL, TM9SF2, POFUT1, PRDX3, PSMD7, ATP5PB, MDH1, IPO7, CEP41, SSB, TBCB, WDR1, FKBP5, CTSD, GSTP1, GRN, UBE2K, SEC62, TOP2B, NUP93, PRIM2, PRMT5, DPYSL4, AP1B1, UQCRB, TOMM40, GBF1, RBM10, TMA7, CYB5A, IMPA1, IARS2, ARPC3, VPS29, MYBBP1A, NSD3, TUBB8, SRSF6, NOP56, GDAP1, SMARCE1, PON2, SEPTIN11, BZW2, ACP2, VLDLR, MTTP, PHC2, PSMD2, RSRC2, PPIF, SPC24, IPO5, LAMA1, MACROH2A2, DTYMK, DCAKD, MLLT11, SMNDC1, SLC25A13, ALDH5A1, RPLP2, UFM1, CPS1, BAZ1A, COA3, SARS1, ENY2, DHCR7, ARPC5, NUTF2, TCP1, HSBP1, DARS1, NCALD, TXNRD1, FEN1, SART1, PRP4K, PPP3R1, SEPHS1, CHERP, CHD1L, PNMA2, PBDC1, TUBB6, NELFA, RIC8A, PEG10, KIF2A, RRP9, ZCCHC3, STAG1, RAC1, SDCBP, DBR1, TXNDC17, SCCPDH, SEC13, PGRMC2, CASK, SRP14, POGLUT1, TMEM214, SKIC3, TIMCC, P3H1, SGPL1, GLB1, CDV3, SEC22B, PPP1R8, BCL2L13, PAFAH1B2, RAP1GDS1, GNA13, RAB10, ABAT, OSBPL9, BRD8, CLINT1, PDCD4, CLU, CPNE1, PITPNB, SCRN3, FOXK1, TOR1AIP2, AKAP12, ORC6, GMPS, PES1, RPL3, GTF3C4, CHN1, TMED9, DHX30, SLC25A11, RAB3D, PDLIM7, CUL5, CYCS, SET, USP11, PCMT1, ARMC1, GPX4, RPL27A, SYNE2, RANBP1, ARFGAP1, U2SURP, GSTM2, EPHB2, UHRF1, GOSR1, NOP16, CHD1, RBM5, PTPRA, LSM4, CXCR4, COPS3, PRKAR2A, RARS1, HAGH, VDAC3, GTF3C1, MCM7, UTP18, ARHGEF2, HSPA4L, STAU2, POLR1C, API5, DNM2, PHIP, PSMF1, NAGK, LAMB2, VPS35, PPP5C, NEFL, GSPT2, SMS, MRPL46, CNOT1, TIPRL, MTCH1, UBAP2, TAGLN2, PRPS1, DOCK7, RBM12, CNPY3, LBR, YES1, PSPH, PIGK, CCDC90B, ERLIN2, FNTA, CFL2, MRGBP, HADH, SMC4, GLUD1, ACTR1A, BCR, TMEM33, DIAPH1, CLIP2, LARP4B, PPIL4, KIF21B, EIF3A, TSLIG3B, SFXN1, ANKMY2, MRPS7, PPP3CA, CPSF3, RAB6A, COPS2, STAT3, NDUFS4, ZMYM3, SCYL2, AKAP1, PNN, TUBB4A, DLST, MRPS9, LTA4H, ACIN1, ALDH6A1, ADD1, DPP3, YLPM1, NOVA2, SH3PXD2B, TTLL12, RMDN1, PBK, PSMC1, NUDT16L1, ARVCF, EXOC2, AARS2, HADHA, PEF1, EHD1, CRKL, NOP2, FUS, TOMM20, SPCS3, MMS19, MAP1S, SNW1, COTL1, CORO1A, PHLDB1, GBE1, NCBP1, PSMA3, NOSIP, LUC7L3, CIRBP, GNL3, PSMA4, NOVA1, GNAI3, CELF1, CTCF, MYO1B, GMFB, PCNA, GPX1, ZC3H11A, ATP6V0D1, COL4A2, MAPK8IP3, GNA11, NAXE, MESD, ASMTL, TGOLN2, NRGN, DDI2, RPN2, SEC23A, GLS, FTSJ3, UBXN1, VANGL2, SRI, CBL, DHCR24, IDH2, WDR82, CWC15, ANKFY1, GSTM3, AP2M1, PSMA6, TWF2, VPS33B, CCDC6, QRICH1, PPIH, ZNF428, PSMA5, TALDO1, SARM1, NRAS, DDX47, PAF1, LMNB1, CAPNS1, SLC25A1, BMS1, WBP11, GALE, PUM1, EXOC7, RPN1, HSPA4, DCLK2, APLP2, LYPLA1, STAG2, RAN, GNG2, ATP6V1C1, RHOA, IQSEC1, RFC3, AHCY, RCHY1, GINS4, ARL8A, SLC27A4, CIP2A, PEX11B, RO60, APMAP, NUP133, DDX50, LAMB1, RPS13, UBE2L3, PPP4R3A, ATP1B3, UBXN7, HEXA, LIMA1, SART3, IFT27, FSD1L, ERGIC1, RAB1A, ELOC, SNRNP200, BAZ2A, HDAC2, OAT, MRPL24, PDE12, OLA1, PTGES3, UBQLN1, USP10, PALLD, SRR, PALS1, PIR, BAIAP2, NELFCD, ACADVL, NDUFA7, MAP6, PLS3, FUBP1, PRDX2, PBXIP1, NOLC1, FYN, NUCB2, NDUFB11, GAR1, ALCAM, ACO2

Column: Table_1.xlsx-Secretome-Unnamed_3
Caption: × HOT FIREPol EvaGreen qPCR Mix Plus (Solis BioDyne), 125 nM of each primer (**Supplementary Table 1A**)  Click here for additional data file
Genes (16): IL7, CXCL9, IL13, IL6, IL2, CCL2, CXCL10, CCL5, IL10, IL5, VEGFA, IL15, IL4, IL17A, HGF, TNF
